Paper: PMC8184729
Gene lists read by software from the paper's tables and supplementary files (Rummagene). Names were converted to human gene symbols, whatever the organism studied; row order is not kept.

Column: JCMM-25-5799-s008.csv--modProbes
Caption: and 12 as the soft‐thresholding power, Figure 7B, 8 co‐expression modules were constructed (Figure **S4**)  Appendix S4  Click here for additional data file
Genes (1385): PTTG1IP RABGAP1 CAMKK2 R3HDM2 MMP14 TRIM41 SNW1 CD69 FGF13 HLA-G CASD1 CBY1 SCARA3 MBTD1 COBL THBS2 RC3H1 GOLPH3L RNASEL PFKFB2 BBS10 LXN EXTL2 MFNG F2RL2 CREG1 PCDHGB5 ANXA6 GADD45B SLC50A1 HOXC13 OLFML1 C19orf25 POLR2E GALC PLEKHA2 RASGEF1A SMIM24 BST2 MAPKAP1 FHIP2A YWHAZ FAM234A RSF1 HIGD1A TTYH3 PLA2G4D SNTA1 SLC46A3 LTBP2 THRA MAFK CNTN3 PLXNB3 NIPAL4 NDE1 ARV1 RASA3 SGK2 REST SLAMF6 IFNA8 NAP1L3 FCRL4 LIAT1 ORC5 DES PACRG C14orf132 PDE9A MPEG1 RGS18 TJP1 SACS HAPSTR1 ANP32B GRN LHFPL6 PCDHGA8 CRTC2 SIGLEC1 DGAT1 IRF2BP2 APOBEC2 USP9X RITA1 MAN2C1 MSTO1 CALD1 SNRPB2 ATXN7L1 ZNF808 NPR1 ARMCX3 ANXA4 CCDC148 SULF1 OR7C2 SRRT NSD2 GPBAR1 IQGAP2 SVBP MDFIC TCEAL3 FAM13B TCF12 TLK2 DBN1 VAPA KCNE3 TMEM106B NSD3 FBRSL1 PRUNE2 SYNE1 TAF5 ATPAF2 FOXC1 MEAK7 NBDY FNDC4 ARHGAP32 PDLIM1 WAPL TMEM71 AKAP6 TMC6 GZMA HECTD2 UBQLN2 IL13RA2 GPX4 GFRA3 RABGGTA ITGAE MPP2 SPAG7 TIAM2 NPHP3 RIBC2 ARFGEF1 ASB6 ZKSCAN8 TNFAIP3 SULF2 RAI2 CNN3 NUP54 HCAR3 PEMT SLC2A10 TRPM7 TCF4 ACTR3C KANSL1 DCN WAS HIRIP3 TOLLIP MKRN1 TMC2 PPOX SEMA3A RTL6 CTSH EIF4G2 CLIP3 PSMC3 ATXN7L2 WARS2 PIMREG DCAF17 TMEM120B SEL1L3 PSMD4 PRKACB TRIM37 MFSD1 CCDC9 CIART ZNF512 DHX38 TMEM14A IRF2BPL TOP2B USP48 MGST3 TNFSF18 IL10 PMP22 PROKR2 MAPK6 TGFB1I1 SLC46A1 WSB1 ZDHHC6 MAB21L2 COL5A3 AP3S1 EFCAB14 ILKAP TNS3 LIX1L KALRN ZNF225 TNR FZD7 TKT TRAPPC10 KRT10 VDAC3 C2CD5 ENTPD5 CX3CL1 PSMG2 RIN2 DUSP28 JDP2 GSTM5 SLAMF8 SLIRP RGS3 GLT1D1 APOBEC4 ARF4 DPP4 CEACAM1 PTN RPL6 TESK1 VOPP1 PKNOX1 HACD4 NTM DICER1 RHD TBC1D12 PROS1 ALCAM PDP2 PBX1 CYB561D2 CABLES1 THSD4 PPARD HSPA6 CAMLG TERF1 PRADC1 YWHAQ ZNF891 LCE1E THRSP ARHGAP28 USP14 CWC27 EFHD1 COPB1 EPAS1 TXNDC9 HBB RGS4 DYNLT3 TMEM255A CUL3 USP25 GRB14 PRPF38A ACE BOC HDIP1 GRIA4 HABP2 PSMD5 TECTB ARRDC3 MAGEC2 ZNF692 YRDC LYSMD2 ZHX2 RCOR3 EXOC8 FUS CTSO SH3KBP1 ZC3H8 AHDC1 GJA4 PTPN22 MARK1 OSBPL3 ADCY6 HDAC2 ADGRG2 TSPYL1 CALM3 CHST14 GUCA1B ZNF562 FBXL14 VAMP7 SFR1 SLC13A2 VMA21 IFITM1 NIBAN1 TASOR GYPA VPS36 PAPSS2 PRKAA2 ZNF322 EPHA5 ZNRD2 PITPNC1 UBE2S RPLP0 CEP126 EIF1B PSME3 ZRANB2 RXFP3 TBCK YTHDF2 GSPT2 RNPC3 MXRA5 NAPEPLD WFS1 C22orf42 ZNF623 CYLD MACROD2 MARCKS SEC16B MAX PSMD13 BOLA3 PHKG1 SPRY1 MID1 ZFP69 CBX3 ZEB1 GPR4 NDN NPM1 HECTD3 ITGAV NMB FBXL2 ATXN10 BNIP2 CAMK1D SUCO STK24 SCART1 TGFB2 SOX8 TUB KDM4B KDSR ALDH1A2 C2 SLC27A1 SPAG1 CYTIP TSPYL2 CLN6 ADCK2 PABPC3 ZBTB33 IGSF6 PEX39 ZNF662 SRP54 FBXO22 SULT1C2 ITLN1 SARAF LYPLA1 TSPAN12 KRT1 ATG14 STK10 MOGAT1 MMAA PEX6 PPP4R4 SNRNP27 H2AC6 DLX5 GPR3 JMY MACIR RBAK ANAPC13 UBE2L6 TSPAN14 TXNDC15 CTSS TMF1 SPAG4 PLCD1 PPP1R14A SACM1L FHL2 CIAO2A ATP6V1A MAP1A ERGIC1 PNMA8A SPDYE2 UNC5C WDR86 SOX18 TRUB2 CALCB MAP4K5 JCAD NFIA LCORL CBLN2 BTN3A1 ARMCX1 CGGBP1 PLEKHG6 SOD2 G6PC3 MTPN ARID1A PTGR2 MPC1 HTRA1 PLA2G7 DENND4C OLFML3 MYH10 PDZRN4 PCDH10 FTL GIGYF2 AP2A1 TRMT112 EVL VWA8 OSBPL9 MAP7D1 DNAJB9 IFT88 OPCML DEFA6 PTPRS ZHX3 MLX TENM4 ARHGEF12 CRBN FRAT2 NEB NAGK SECISBP2L SHFL CARD18 RNF144A PPBP CXXC5 NPR2 SHMT2 GOT2 TUBB4B TSPAN7 FCGR2B FBL RSPRY1 CRELD2 TYRO3 DNAJC13 WASF1 LATS2 NLRC4 OR51I2 CSRP3 WIPF2 ZNF302 PKIG ANKRD30B KASH5 UBE2Q1 COG5 ZNF766 ZBED3 MAMDC2 TMA7 BCKDHA WDR41 MEF2D SNX18 KNL1 APOE ZFAND6 SLC27A6 CDKN2A ANKRD34A VPS52 AEBP2 PC PRELID2 H2AJ SYNGR2 VWA5A GLMP PAFAH1B2 TIPRL ETFRF1 POC1B ITGBL1 APOB TUFT1 EWSR1 PKD2 ARL2BP HMGCL CNTLN EPC2 RAB11FIP2 SUN1 BCL10 IMPA1 MAF1 TCEAL8 TBC1D22B PCOLCE MAML2 PDZD2 SLC1A4 TYMS FKBP9 GBE1 TPMT SEC22C TYW2 LBP CD8A GREM2 PGM5 BEX3 DNAJA4 BLNK NECAB1 EIF4EBP1 ZCRB1 ZC3H12D SPIRE1 SH3BP5 EPB41L2 CLVS1 GMFB SLC7A4 ESYT3 RAMP3 HMGN1 HEG1 FNDC3B TBC1D21 POLR2H ITGA10 PGAM1 MRPL3 SNX3 KPTN ADIRF KRT73 NARS1 SAFB2 ZC3H13 FLCN E2F4 GNB5 DUSP18 BTD THAP12 CADPS2 TMEM184C LETMD1 GYG2 RPL34 PIGK KMT5B DTX1 ABI3 PDHB ZNF282 HS3ST2 TOR3A AKIRIN1 TMEM59 LRRN4CL SSH1 C16orf54 DYNC2LI1 TMED6 TRPV2 FCHSD2 SFRP2 IMMP1L CEP295 P4HA3 VPS26B TMEM63A CATSPERE ERBB3 PURA DCP1B ACKR3 SLC22A4 SLC35A1 MSX2 INHBB C14orf180 TP53 SDHD PRDX5 SPATA25 CXCL3 SMIM20 TCEA1 MAGI2 PBRM1 DESI1 PGRMC2 OLFM2 EPB41 REPS2 FANCB NADK2 SCNN1G GBP5 WWC3 SH2D4B RNF150 MAN1C1 CORO2B SDCBP TMEM53 PIK3AP1 DKK3 CYYR1 EFS GALNT16 UBE2D3 AOPEP YWHAB CLASP1 NOG FAM120A CRISPLD1 OGDH MATN2 CFAP161 ELMOD3 KIF3A ECRG4 CAPZA1 FMO1 OGFOD1 GPBP1 UFC1 USP53 OGN NDUFA13 ASPN PRSS37 PMVK ARPC5 PHIP TENT5C MITF CBX1 MRPL33 NOTCH4 NBPF1 TIFA GCM1 SOWAHC CFAP68 CORO6 CPQ PPP1CB MYD88 PEX10 SIGLEC5 LRP11 GPX8 TRAF4 MTFR1 SESN2 SNRPG FRA10AC1 RANBP6 SIKE1 TAS2R8 GIT2 NIPSNAP3A RNF8 NUCB2 SLC61A1 SEMA4D ALPK3 GNAO1 HMGN2 THBS3 ATP2A3 DNAJC18 AMOTL2 ARMCX6 RGS10 CMC2 SH3YL1 MCOLN3 CTSK PFDN4 ADAMTS12 HINT2 EPM2AIP1 SBF1 MRPL4 ZNF573 WDR4 NPTN MRPL46 ANKRD13A HSD17B11 TUBGCP3 FFAR2 MED4 ITGA7 SKI BAG5 SH3BP4 UBE2E1 ACSS2 NT5E PLEKHO1 PLS3 VPS26C SLPI RASD1 PCDHGC3 ZBTB4 ATP6V0E1 ANXA9 LYPD8 PNPLA2 ITPRIPL2 WDR48 OPTC TTC8 ZNF518B ATP6V1C1 CSF1R ZNF521 BIRC6 BAZ1B PYCR3 RWDD4 OR2B6 ITGB5 GP1BA PLCD4 THEM5 NDRG1 ATP6V0A1 ADGRD1 ADGRL1 SERPINI1 ARB2A CRYAB MTOR SATB1 ZNF324 C2orf42 SKA2 KRT36 RAB5B LGR5 SHC1 AIG1 TUSC1 IRF6 MTDH MID1IP1 SCLT1 PRSS36 DNM1L SLITRK3 LRRC75A TNRC18 SRP14 WDR82 REC8 ZNF275 DPYSL3 DMP1 LMNA OFD1 SMOC1 FAM171B MRPS21 CNOT6 UCP1 PBXIP1 SEMA3C PKD2L2 GOLGB1 LBH ZNF667 CSF2RB ACTRT3 GRM7 SASH3 GRID1 UBR3 FBH1 MS4A12 DYNC1I1 RAVER2 VAPB TAS2R38 ARF6 RNF11 DEFB108B RNF122 ADAR KCNJ11 ITSN1 KLHL7 PRDM10 ADAP1 CBX5 CCNL2 PPP1R8 FMNL2 STAU1 PUM2 TFAP2A VGLL4 ACAA1 MED31 PATZ1 ZNF286A PLA2R1 RPRD2 HLA-DPA1 BLMH PDGFRA SERTAD3 CD14 TMEM167A ICAM4 TCEAL2 DSEL OBI1 EXOSC5 ZNF836 EOGT SPRYD4 EIF3L PPP1R12C LMAN1 BCOR TNMD PRKCB LIPE HSPB1 SPIDR MOBP TBCA ACOT4 OGT SP110 TP53INP1 NOTCH3 TMEM87B SLC40A1 GOLGA8N MFAP5 ANP32E CHMP5 SOD3 CYBRD1 PAPOLB AAAS CPEB1 LOC728392 SETD1B TMEM43 FYN COL12A1 UBLCP1 AP5S1 TUBB3 SPRYD7 PIP4K2C ZNF432 TPD52L1 OR1G1 TMEM14B FAT4 STK3 RPS6KC1 PRRX1 GLI2 VAMP3 SCARA5 TSPAN32 FAM204A SLC1A5 PML FAM124A GPATCH8 DEK NT5DC3 PCDHB2 CKAP4 PDZD11 DPYSL2 KDM3B TRIM22 CFC1 DOC2B MYO16 PPP1R3C PRR12 SAMTOR RECQL STAC2 TMEM123 CPNE3 MB21D2 CPT2 LRRC28 ACTR1B PTPN13 HIVEP3 GPX1 TSC22D3 SH3GLB2 HDHD2 ABCC2 ZNF468 CA11 OLA1 DDX11 AHI1 PTGER4 CRY2 ZZZ3 NEDD4 ACTN2 KTN1 KDM6B MAT2B MPPED1 WASHC3 MIS12 OMD ABI3BP PAGE2B TCEAL1 LYN KLHDC9 SLC43A3 TBC1D9 DEGS1 CNTNAP4 KRT18 PIGG PDGFD SLC34A2 ISCU ESYT1 PAN3 IRF4 RNASE7 FXYD5 EXPH5 TRIM69 NR2E1 DIPK1C GFPT2 TMEM256 JAZF1 PRPF19 SIPA1L1 GPX3 MCUR1 TEAD3 SOCS7 AS3MT MGARP ID1 PRIMA1 TMEM126B RAB3GAP1 PLA2G2F POP7 SOCS1 UGT2B28 MMP2 BLOC1S2 KIAA1755 ZBTB18 RHOBTB1 NNAT PLP2 TERF2IP PRCP CDH23 RHCG FCRL1 CD151 GLB1L3 ADSS2 UPF3A MTMR6 ZFYVE16 SPPL3 FBXL3 ANKRD50 SLC4A3 BCL9 ZNF439 SMIM10 SLC9A7 HLF FKBP7 KPNA1 NDUFB3 SCO2 TAF1 EFR3A GPR45 ARHGEF3 CXCR2 PPP1R9B DLL1 MYL9 IRF3 ALDH1A3 REDIC1 YEATS2 MKS1 ZBTB20 PPP3CA MORF4L1 TRARG1 ALAD XG LTN1 TRIR ANGPTL8 DENND5A NRP2 PKNOX2 ARHGAP29 ARSB STMN3 TLE2 AIFM2 UFM1 TM9SF3 KIZ EEF2 CD160 SCGN PDLIM5 POU2AF3 MYL12B TRIP6 PAM YPEL3 H4C1 FAM8A1 COPS2 LRRC8D PRMT2 RAB6A BMPR1A TECR ZFYVE26 IQGAP1 NUP62 NOTCH2 ST6GALNAC2 LAMP2 GLCE ZBTB41 RB1CC1 CHKA MGLL ASIC1 EIF4ENIF1 NFE2L2 RASA1 CREB3 OR2A4 LIPH CYFIP1 VPS13C THBS1 SURF4 NPLOC4 YEATS4 HMGB1 AKR1B10 SIRAL2 SENP6 GEMIN2 CCNO RGS12 ACP6 ARHGEF2 HK2 EIF2AK1 PNLIPRP1 HIF1A TMEM178A DYNC1I2 EIF5B NUP153 GARIN2 ANAPC4 GNG4 ZFHX4 SIAH1 CCDC81 EFNA5 NAP1L5 PCMTD1 HIF3A ANGPT4 KCNJ10 ARL14 HNRNPA2B1 PTPN9 ZSWIM1 AIF1 UNC50 MARCHF6 MIB1 DUSP14 NTPCR SETDB1 CHP2 FADS3 CYC1 AIDA WDFY2 TMEM50A SLC38A2 ZNF652 ZNF362 AGPAT2 ZSWIM7 TJAP1 NMD3 KLLN EAPP ADAMTS9 HLA-DRB4 SPHK1 NREP PRAF2 ITK GMNN PLEKHO2 EEF1A1 DNAL1 CCND1 DOCK6 NAA60 CENPH VPS28 B3GNT7 ABHD18 HGSNAT DNM1 IL11RA C14orf39 ZNF585B ZNHIT6 RTKN2 CIMIP1 HMGN3 COMMD4 BAZ2B C20orf203 XPOT DTD1 KMT2E RALGDS S100A11 SLC11A2 RPL39 HEY1 CRY1 RNF112 ZPR1 XAGE2 SF3B3 KMT2D POGK STK39 CST7 SMAD3 PCNP YES1 ELN PTPN1 SELENOF CTNNB1 TPD52 STXBP1 PLAT COLEC11 PDE11A ZRANB1 SLC39A11 TIMM9 CA14 CIMAP1C AADAC HTRA2 CFD PLEKHA1 PLA2G5 PPP1CC RALBP1 CIDEB AGBL3 DIRAS3 EIF2A STEAP4 GTF3C6 ZNF211 DTWD1 TBL1X P3H1 TMOD2 MN1 XAF1 RASL11A HERC6 EXT1 COL8A1 U2AF2 LASP1 NDUFAF6 HTR2B LSMEM2 FKBP14 SEPHS2 ZNF223 CDKN1B ALDH1L1 COX7A2 METTL9 STX8 CST5 PKP4 GABRA2 TIMM17A HBD KHDRBS1 HERPUD2 CDH11 C1RL VAMP2 MORC4 EIF1AX DROSHA PEX7 GANC RAP2B BIRC2 NFASC RAB2B SLFN11 GOLIM4 RFLNB GOLM2 LUM FAN1 CFAP97 RPS27L GGTA1 ANGPTL4 COL27A1 SLF2 IL23R TRAM1L1 PNLDC1 DCXR SERINC5 PEX11B RAB7B H2BC12 TEKT3 CAND2 SPCS1 MEOX2 STK4 ZNF462 SLC25A1 TACO1 AMFR PDCD7 ABCC1 STAU2 FGD4 CEP20 SIRT1 AKAP12 CHRNB3 CFDP1 C3orf80 HOXC6 DUSP10 PTAR1 HSPB6 SLC39A10 RELA PAPOLA AHR FTO FGD2 ARF5 ZC3H4 NT5C2 FAM3C COLEC12 PLEK CD47 ACKR4 LRP4 SELENOP CELF1 ZMPSTE24 SEPTIN7 UBP1 COL14A1 ZNF320 FSD2 FBXO17 GNA13 ROBO1 PFN2 ELOVL4 ADAMTS5 ATP10D ZC3H6 UNC119B HDGF ZNF502 TMEM17 COX14 EIF3G TIMP1 MYO9A FSCN3 MYO1D CRHBP SIN3A JAM3 UPP1 SCUBE3 CBLN3 ANTXR1 SMCR8 PLSCR4 CHAMP1 NOL8

Column: JCMM-25-5799-s006.csv--modProbes
Caption: in TAO patients (brown: P < 1e‐04, blue: P = .004; Figure 7D; Appendix **S3**)  Appendix S3  Click here for additional data file
Genes (972): GRIK2 MSH6 ZNF586 HNRNPR VPS13B ASH1L TBC1D5 GTF2H4 MFF MTREX RBM5 DUOX1 RAB1B N4BP3 SALL3 PRL ZNF74 SULT1C4 C6orf141 DAPL1 TOP6BL THAP4 AQP6 ILF2 ZBTB37 UTP23 ADD3 CIITA SEPTIN2 C1orf174 ZNF273 HUWE1 IBSP PRSS23 VCPIP1 ZKSCAN1 RIT1 H3C1 RARS1 ZNF875 RGS19 S100A13 AGO2 VCP SLC25A23 CFAP119 KCNB1 TPRA1 FAM184B WDR55 MBNL2 RPS6KB1 CHM FOXO3 ATOSA CHD2 FRMD4A CST11 SRSF5 ARL2 DPP6 SZT2 CDV3 CUL4B PHF10 GTF2I COL5A2 FANCA NPHP1 PGR RER1 GXYLT2 SETDB2 STAT1 DSG3 SPOP RDX PON1 GLT8D2 SH3GLB1 EPOR MAP3K20 SLC24A2 DOCK2 VHL RXRB ILRUN PLEKHM1 ANKRD17 TAS2R50 ERN2 AFF1 TMEM52 FAM171A1 NAA30 ATL2 GPC4 FNBP4 SMC3 ZBED6 ANKHD1 IFNGR1 ANAPC11 ZXDC SIX4 SOS1 APLF ISG20L2 CHRNA3 NEK9 MTF2 SUPT20H SRI HNRNPH1 GJC1 ZNF675 ZMYND11 BLOC1S1 ZNF644 LANCL1 CHD6 ZNF77 PIGS PTGES NUMA1 PPM1B COMMD10 PRDM2 DMRT3 NUCKS1 ZC3H7A GDPD5 SPARCL1 PLN ENPP2 MARCHF5 GFOD1 ZFP36L1 UST CCT2 TFCP2 ARSK CPS1 RAB3IL1 ANXA1 SUGCT RBM22 CST4 RBM6 QTMAN ZNF207 EXOC4 NBN FSAF1 ZNF117 SEC23IP ID3 ANKDD1A ADAMTSL3 CLIC4 AFF4 ZFAND5 SORBS2 PSAT1 ADCY2 VSIG1 TCF7L2 GSTT4 SOX14 CCR3 CCN4 AGAP9 TMEM31 PANX1 PALMD C1QBP GFI1B HSH2D FAM161A CKAP5 WDR11 ERN1 MPI CALR SYNJ1 GZMK C6 PLPP3 C1orf116 RANBP2 TMOD3 ANKRD36 KLHL6 LTBP1 NDFIP1 SOCS2 FERMT2 ZNF43 CEP350 POU2F1 AKTIP SIPA1 SVIL HPD FOXJ3 ARMC8 PTGR3 TMEM74 ARID5B ANKRD10 EP400 CGAS GNLY F2R ASMTL FBXW11 KCNN3 KANK2 WFDC12 EIF4G1 AUTS2 FAM120B LRPPRC PTMA RNF38 HSPA9 IL17RD CD6 VEGFA CPE CCNP CR1 ACSS3 USP30 GNB4 TANK EMC10 SYAP1 PSMD11 TSPAN3 EHBP1 GPR21 COPS8 PPP4R3A PIK3R5 KRT76 NEURL1B PCF11 FRMD7 SENP7 MSANTD1 ARHGEF7 PIK3CB PLD4 MACF1 H3C8 STX6 CD83 SEMA3D PIANP COX6B1 ABCA5 YPEL5 SPG11 AKAP17A DBP PITRM1 MYB CFLAR KIF21A PCIF1 LRRC4C SP100 MGP C1GALT1C1L SRSF7 LAMC1 ATP13A3 DDX3X CDHR3 RARS2 TUG1 EXOC5 NONO ACTG2 ZNF780A NFKBIA OSGIN2 ORC2 HUS1B SPRY4 MED13L RBL2 MDK CLCN3 BTBD18 HOXA7 MTERF2 BBLN ASAH1 ADAM12 SETX EMP1 FEM1B USP40 SMC5 MCRS1 SNX19 C2orf80 RSPO4 ANO10 MAGEL2 GPCPD1 SMARCA2 IFI27 SMAD1 PLEKHA3 ALPI MAOB TES GFI1 CSNK2A1 SERBP1 CASQ2 SIX2 RASSF8 TSLIG2 MAN2B1 CDH24 COX5B NDUFA10 SCAMP4 SYNPO2 TRNT1 KIF9 PI3 ATMIN DUSP6 GNAQ DEFB118 SELENOM STAT3 KIF1A GSE1 DZIP1 ACRBP EDN1 ITM2A LYST DEFB1 RAB21 MARCHF10 SLC43A1 CERT1 EIF4G3 LEPROT XPO6 SLIT2 SLMAP RPS19BP1 CENPB WDR26 RBM33 TAX1BP1 MAPK14 TRIM31 DUSP7 EXOC6B AGAP6 MDM4 SLC17A7 RASA2 PITHD1 TGFBR2 MAT2A THOC2 FOXP1 CCL27 NNT PELI1 H1-5 CBR4 CD72 EXOC3L2 FGL2 SFRP4 EID1 BCL9L TMEM119 SHISAL1 LPO ATOH8 OPN5 PSG9 EBF1 BRD2 TSR3 PIAS2 MSS51 ZNF654 SFN HMBOX1 ARHGAP21 ARFIP1 OXR1 CCL21 CEP43 IRF9 SRPX DHX40 PLGLB2 DNAJC10 NTAQ1 ICAM3 HAND1 VPS33B STAT2 NPBWR2 LPAR1 CFAP221 SP4 RPRD1A SRSF3 RETREG2 ZNF557 TMEM259 CAST FUT3 CYP2F1 PKN2 HMGCS1 APH1A PXT1 TWIST2 APC ZNF655 CD86 TRAPPC11 TTLL7 MKLN1 PID1 GAL3ST4 LMO3 NIM1K ECI2 UBR5 FYB2 RPS4Y1 ESPL1 ELF3 KRT7 C19orf12 OGA FBXO31 YWHAE TUBB6 SLC25A16 LAMB2 MYCL PSRC1 SH3D19 GLRX3 SNX2 GLCCI1 IER3 HTATSF1 CNNM2 EIF2S2 GULP1 GLIPR2 RNF208 SCN1B PVALB AMOTL1 ALPK2 GLS2 INVS PARD3 DDX17 ITGA9 FITM2 FAM76A ARIH2 C12orf57 C10orf90 SPTSSA RBKS COPS5 API5 CDK18 S1PR3 PRPF3 PRKN NDUFS1 SRRM2 DET1 CATSPER1 TUBGCP5 YPEL2 ZNF844 THRB RNF180 SIRT4 SCYL2 KCNJ14 FBXW4 ZNF628 FLG2 GLUD2 SPSB2 CCNT1 RB1 TSKS AKAP1 YLPM1 TENT2 CMIP NECAB2 CTSW SPAST RPL29 ZHX1 SS18 UBA1 TOP1 CNTN4 FRMPD4 ATP6V1E2 TRIM56 RGMB CACNG8 TXLNG MYLK SCP2 DIAPH2 SLC5A10 CPLANE1 LUC7L3 H1-1 NFIB PRP4K RBFOX2 LMBRD1 R3HCC1 EPSTI1 HEXA CRYBB2 NEMF SLC12A8 HCST TATDN2 PGBD4 SPAG17 CLASP2 LARP4 ZNF418 CREB5 SUGT1 TRIM52 ZNF292 ADGRL4 SETD6 ZNF385A CREBRF SLC4A7 TBC1D8B RNF123 MICOS13 SIGLEC10 KLF11 PIP4K2A ACOT9 KCNIP1 LRR1 HEBP2 CRTAC1 C6orf89 INPP5A PRKAR1A ABCG2 MRO IFI44 MATN1 RHOJ SENP5 HSPA5 MAMLD1 DUSP23 IFRD1 ZNF136 ATXN7L3B SLC25A28 TNKS PSME4 IGSF22 IGF1R MCEMP1 FUBP3 PPEF1 MFSD8 CNTNAP3 GOLGA7 ADGRF5 TIGD7 PPP6C DNAJB1 SRRM1 KMT2A CCT5 OCRL STX16 POLR2F DCAF10 SNRNP48 HEATR1 CCZ1B ABCA6 CSTPP1 C21orf58 ARL1 LIFR ZNF638 CSTF3 RAB39A HSD17B7 BBX GYPC IP6K2 GNS CHCHD10 NELFCD OR10H1 COQ5 ATP8A1 GFM1 WWP1 SLFN5 DDR2 NCS1 ATP6V1G3 AP3D1 PLAC9 CEP72 RASGRP1 HOOK3 PPP1R12B TRPC6 SMAD2 GPC3 LDB2 MED14 PCDH12 NR3C1 ADCY4 NR2C1 PARP4 PTPN11 GAPDH EIF1AY SLC35H1 HNRNPU CALCRL NTRK2 IL2RA UQCRQ PDE6H MRPL32 SRCAP FCER2 ABO RUFY2 GALR2 SRPK2 ABCA9 CD207 HSPD1 GJD2 CHCHD1 AIRE FAM174C CA3 FAM174B DPF3 ADAMTS19 GATAD1 ADRB2 TNFRSF25 RPS19 U2SURP SMARCA1 SHROOM4 UBE2G2 CCAR1 CWC25 SFT2D1 SRSF4 ZNF19 CC2D2A NDUFA8 SLC4A1 TMEM150B ARHGAP1 ATP7A MOB3B TLL1 COL3A1 ABCC9 MTARC2 TPST1 REEP5 ADGRA1 RSRC2 MXRA8 ZNF441 SKP1 ZBTB38 HOXD8 UGCG RNF146 MIF ZBTB43 NPEPPS ARID4B C17orf75 SDC1 FNIP1 DERL1 TRIM68 COL11A2 SORBS3 CLIC6 COX17 PRRC2B PHACTR2 IGFBP7 TMOD1 PRSS8 RIPK1 DEFB124 FOXP2 RAD23A JMJD1C ZFHX2 DHX15 CPD STRN3 RPL10L TSHZ1 ANXA7 RAB20 NAV3 HNRNPA1 SLC5A11 SLC10A3 VGLL2 GAS2 TYR ADORA3 NEK11 SH3GL1 RELB CLIP1 CDK5RAP3 ITCH MCOLN2 RIPOR3 GRIK4 MRPS31 PICALM SLC5A3 RCCD1 PON2 PPP1R15B HADHA ADGRF3 HECTD1 HAUS6 NMU TENT4A OBSL1 TRAPPC5 TENT4B TAOK1 MTX2 CES3 ALDH1A1 GRSF1 CHORDC1 EOLA1 XKR6 ZNF281 TEAD1 BPTF TTPAL MOG RERE PCDHGA3 POLDIP3 SH3TC2 QKI NCALD MSL2 ABCF1 EPB41L3 CTSF SOAT2 CNOT10 OAF CYB561A3 FGF22 SH2D6 MDN1 XPO4 SCAI BTRC WDR6 RIMKLB ZBTB40 MAPK7 KIR2DL2 PPP1R14B FXYD1 BTLA TRPS1 CNOT4 GSTCD ABHD5 CRKL LIMA1 AOX1 SRSF11 ROR2 VIT SACK1H ZNF483 CPSF6 OSMR LMO4 RBM39 PDHA1 ARX KPNA6 NBR1 SPTLC1 AK2 DNAJB4 NME7 RABL6 F3 PAXBP1 TRIP12 CYP1B1 THAP11 ANKRD36B CCR1 RELN ZNF830 EMC2 CPNE8 CPT1A DARS1 CCDC157 SYPL1 NAA38 NKTR MIEN1 HNRNPDL PPARA PIM3 PSEN1 FAM110A KDM5D FBLN5 TSEN15 DDX3Y RAD17 NICN1 SIX6 SV2C SETBP1 SNX6 ARPC5L PCYT2 GPSM3 PAX2 C1orf122 OR8D1 GLUL HAUS3 HOXB8 NCBP1 CD46 PXK PTX3 PRPF4 SDC2 COG1 DIS3L2 CCR5 ADAM9 SLC33A1 GATA3 MR1 EXOSC9 NICOL1 NT5DC2 TRAPPC3 VIPR2 ATRX OXT ACADL GPR75 CDK17 CD24 DCUN1D3 DCAF13 CCNB3 CPTP LSG1 ZRSR2 OSBPL1A CIAO1 GPRC5B EVC UQCRC2 M6PR NOP14 ARHGAP27 SPAG9 PRRC2C MYO1B ZNF460 UTS2R SCRT1 PALM CTNNA1 EIF5 TP53I3 SPRYD3 MUC20 MKNK1 CCNG2 CHIC2 SF3B1 PDS5A LDLRAP1 KCTD20 DTNA ZC3H14 MYSM1 PTK2 GSTM3 SPATS2 ISL2 H3C11 ATP1A2 KIR2DS5 APLNR KIF5B NGFR MYOC IGSF11 SPTA1 LAMB1 GOSR2 MPDZ INTS14 NRBF2 ARMCX4 GOLGA8A CIRSR PTPRN2
